Paper: PMC8662539
Gene lists read by software from the paper's tables and supplementary files (Rummagene). Names were converted to human gene symbols, whatever the organism studied; row order is not kept.

Column: Table_3.xlsx-Table_S3-Unnamed_2; Table_3.xlsx-Table_S3-Unnamed_9
Caption: Click here for additional data file
Genes (9): CCR2, CCR7, CD14, CD163, CD209, CD40, CD80, CD86, MRC1
